Paper: PMC13754860
Gene lists read by software from the paper's tables and supplementary files (Rummagene). Names were converted to human gene symbols, whatever the organism studied; row order is not kept.

Column: 43856_2026_1795_MOESM3_ESM.xlsx-TableS8-Unnamed_7
Genes (8): ATP1B2 CSF1R FGFR1 GPNMB GSN KIT L1CAM MMP2

Column: 43856_2026_1795_MOESM3_ESM.xlsx-TableS9-Unnamed_1
Genes (710): ABHD14B ABRAXAS1 ACVR2B ACVRL1 ADAM15 ADAM17 ADAMDEC1 ADAMTS1 ADAMTS15 ADAMTS5 ADAMTS6 ADCYAP1 ADGRG5 ADPGK AFM AGR2 AGRP AIF1L ALKAL2 ALKBH3 ANAPC10 ANAPC7 ANGPT2 ANGPTL1 ANGPTL4 ANGPTL7 ANGPTL8 ANKRD46 ANP32B ANPEP ANTXR2 ANXA8 APCDD1 APOA1 ARB2A ARHGAP36 ARL9 ARSA ART4 ASAH1 ASGR1 ASIC4 ASRGL1 ATAD1 ATP4B ATP5PF B4GALT1 B4GALT3 B4GALT5 BAG3 BAG4 BAMBI BCAT2 BCHE BCL10 BCL2 BID BMP10 BMP4 BMPR2 BOLA1 BOLA3 BPTF BRD2 BRD4 BRPF1 BSG BST2 BTC BTN2A1 BTN3A1 BTN3A3 BTNL3 BTNL9 C19orf18 C1QL1 C6orf89 CA6 CA9 CACNB4 CADM2 CALCOCO2 CALN1 CANX CARD19 CASK CCDC50 CCDC80 CCL19 CCL20 CCL4L1 CCL7 CCN1 CCNA1 CCNA2 CCNH CD200 CD226 CD300C CD300LF CD4 CD58 CD59 CD7 CD74 CEACAM3 CEACAM8 CEBPG CELA2A CELF2 CEMIP2 CER1 CFP CGREF1 CHAD CHEK1 CHMP3 CHST1 CHST2 CHST4 CILP CISD1 CISD2 CLEC2D CLEC2L CLEC7A CLPS CLSTN3 CLTA CMA1 COG8 COL11A2 COL28A1 COL6A2 COL6A3 COLGALT2 CPD CPLX2 CPN1 CPZ CREB3L4 CRIM1 CRIP2 CRLF1 CRYGD CSF1 CSNK2A2 CST7 CTCF CTRB1 CTSB CTSG CTSH CUL1 CXCL14 CXCL16 CXCL8 CXCL9 CYTH2 CYTIP DAG1 DBI DCBLD1 DCN DCTPP1 DCUN1D3 DDIT4 DDR2 DDX23 DDX25 DGCR2 DLK1 DLL1 DLL4 DMKN DNAJB14 DNAJB2 DNAJC11 DNAJC19 DPEP1 DPY30 DUSP4 DUT EDA2R EDN1 EFCAB14 EFNA4 EFNB3 EGFLAM EIF1AX EIF3G EIF4EBP3 EIF4G3 ELK1 ELK3 EMID1 ENAH ENGASE ENPP6 ENTPD3 EPHA10 EPHA2 EPHA7 EPHB1 EPHB4 EPO ERH ERLEC1 ERP27 ESM1 ESRP1 ESS2 EWSR1 EXOSC1 FABP3 FATE1 FCAR FCGR1A FCRL3 FCRL5 FGF12 FGF20 FGF22 FGF23 FGF3 FGF4 FGF5 FGF8 FGFBP3 FGFR3 FJX1 FLT1 FOXC2 FREY1 FRRS1L FRS2 FSTL1 FSTL3 G3BP1 G3BP2 GADD45GIP1 GALNT10 GAS7 GCNT1 GCNT2 GDF10 GDF15 GDF9 GDNF GFRA3 GGPS1 GIPC1 GLA GLRX GLRX2 GLT8D1 GLUL GNS GOLGA7 GORAB GPC1 GPHA2 GREM1 GSN GSTP1 GTF2I GZMH H2AC25 H2AZ1 H2BC21 H2BC26 H3C1 HABP4 HAVCR1 HAVCR2 HDGF HDGFL1 HDGFL2 HECW1 HGF HIKESHI HLA-G HMG20A HMG20B HMGA1 HMGB2 HMOX2 HNRNPC HNRNPR HOPX HS3ST1 HS3ST4 HSF1 HSPA1A HSPA5 HSPB6 HSPG2 HSPH1 HTRA2 IBSP ICAM3 ID2 IDI1 IDI2 IFNA14 IFNA6 IFNL2 IGFALS IGFBP2 IGSF8 IL10RA IL12RB2 IL13 IL15RA IL17RB IL18BP IL1B IL1RAPL2 IL21R IL22RA1 IL32 IL33R IL4 IL4R IL6 IL7R ILF3 IMPA1 INA INHBB INSL4 ITIH2 ITM2C ITSN1 JAM2 JCHAIN JTB JUND KCNAB2 KCNN1 KEAP1 KEL KIAA0319L KIAA2013 KIF16B KIR3DL2 KLF4 KLK11 KLK7 KLK8 KLKB1 KLRC1 KMT2C KREMEN2 KRT7 LAD1 LAMC2 LAT2 LAYN LCORL LDHC LEMD1 LGALS2 LGALS4 LGALS8 LHCGR LIF LILRA5 LIN7A LIN7B LIPK LMNB1 LMOD1 LNX1 LRP1 LRP10 LRP2 LRP4 LRRC32 LST1 LTAP1 LTBP4 LYPD1 LYSMD4 MAD2L1 MAFG MAGI2 MAMDC2 MANEA MAPK12 MAPKAPK5 MAPT MATK MATN3 MAZ MBD4 MCEMP1 MCL1 MED1 MEF2C METTL1 MFGE8 MFRP MINAR1 MMP17 MMP19 MMP3 MNX1 MOG MPST MPZL1 MRAP MRC1 MRPL34 MSRA MSRB3 MTFR1 MUC1 MUC16 MXI1 MXRA7 MYL3 MYL5 MYL6B MYNN MYZAP NAB2 NADK NANOG NAXE NBL1 NCR2 NDE1 NDUFV2 NECTIN2 NECTIN4 NEDD9 NET1 NETO1 NEU1 NFATC4 NGF NISCH NLGN1 NLGN4X NMB NOP16 NPL NPPA NPS NR1D1 NR1H4 NR4A1 NRG4 NTN4 NTNG1 NUCB1 NUCLEOLIN NUDT3 NUDT9 NUP210L NUP98 NXT1 NXT2 OAS1 OBP2A OIT3 OLFM1 OOSP2 OSBPL11 OXT P2RX6 P3H1 P4HA1 PABPC3 PABPC4 PAFAH1B2 PAIP1 PALM PAPLN PARP11 PATE4 PCDH10 PCDHAC2 PCDHGA10 PCDHGA12 PCDHGA2 PCSK1 PCSK2 PDCD5 PDHX PDIA4 PDILT PEA15 PECAM1 PEX5 PFDN2 PFDN5 PGF PGR PIAS4 PIM1 PLA1A PLA2G10 PLA2G2A PLA2G2C PLA2G5 PLAT PLAUR PLEKHA1 PLG PLXNB3 PNLIPRP1 POLE3 POLR3F PPCDC PPP1R1A PPT1 PQBP1 PRC1 PRDX4 PRKAR1B PRKCSH PRKCZ PRLR PRNP PRPF6 PRSS2 PRSS22 PSMA1 PSMA2 PSMA6 PSMB1 PSMB2 PSMD10 PTK2 PTK6 PTRH2 PTX3 PUF60 PUS1 PXDN RAC3 RAD23B RANBP3 RARRES1 RBBP4 RBBP5 RBFOX2 RBM39 RBP1 RELL1 RFNG RGS5 RIC3 RIPPLY1 RMI1 RNASE10 RNASE2 RNF24 RNF41 ROBO3 ROR2 RPRD1B RS1 RSPO1 RSPO2 RSPO4 RSRP1 RUNX3 S100A14 SAXO6 SCARB2 SCARF2 SEC61G SELENOM SELENOW SEMA6B SEMA6C SEPHS1 SERPINA5 SERPINB4 SERPINB5 SERPINI2 SFN SHC4 SIGLEC11 SIGLEC15 SIRPB2 SLAMF6 SLC16A3 SLC26A7 SLIT1 SMIM13 SMIM24 SMURF1 SOCS7 SOD1 SOD2 SORBS3 SORCS1 SOX2 SPINK1 SPINK4 SPINT2 SPON1 SPP1 SPRN SPTLC2 SRA1 SRSF6 SRSF7 SSRP1 ST3GAL2 ST6GAL1 STAU1 STAU2 STC1 STK16 STK17B STX3 SUFU SULT4A1 SUMO2 SYNGR3 TAC1 TAF15 TAFA3 TBP TCEA2 TEAD4 TENM3 TEPSIN TERF1 TFF3 TFR2 TGFB1 TGFB3 THBS2 THPO THSD7A TIMD4 TIMM8A TIMP1 TLE5 TLR2 TMED2 TMEFF1 TMEM106B TMEM167B TMPO TMPRSS11A TNC TNFRSF10B TNFRSF10D TNFRSF13B TNFRSF19 TNFRSF1A TNFRSF1B TNFRSF4 TNFRSF6B TNFRSF8 TNFSF10 TNFSF15 TNFSF18 TNFSF4 TNFSF8 TNMD TNNT2 TNRC6B TNS2 TPO TRA2B TRAPPC4 TREM1 TREX2 TSNARE1 TSSC4 TTN TXNDC5 UBD UBE2A UBE2E1 UBE2T UBQLN4 UBTD2 ULBP1 UNC5A UTS2B VAPB VEGFC VIM VPS26A VWC2L WFDC2 WFDC3 WFDC8 WNT11 WSCD2 XCL1 XRCC1 XRCC4 XRCC6 YBX1 YEATS4 YIPF6 ZBTB33 ZNF10 ZNF526 ZNF843

Column: 43856_2026_1795_MOESM3_ESM.xlsx-TableS10-Unnamed_1
Genes (314): ABHD12 ABL1 ABL2 ACVR2B ADAM15 ADAM9 ADAMDEC1 ADAMTS1 ADAMTS15 ADAMTS6 ADGRB3 ADGRG5 ADPGK ALOX15B ANAPC10 ANGPT4 ANGPTL1 ANGPTL4 ANXA8 ARHGAP36 ASIC4 ATP5PF B4GALT3 BAG3 BAG4 BAMBI BCAR3 BCL2L11 BDNF BMP10 BPTF BRAT1 BRD4 BSG BTNL3 CA9 CALCOCO2 CCDC90B CCN1 CCNA1 CCNA2 CD1D CD4 CD58 CELF2 CER1 CHST4 CHST6 CLEC2D CLEC2L CLEC7A CLPS CLSTN3 COL9A1 CPD CPN1 CREB3L4 CRIM1 CRIP2 CRLF1 CSF1 CSNK2A2 CTSG CX3CL1 CXCL16 CYTH2 CYTIP DCBLD1 DCN DEFB1 DNAJC11 DPP10 DPY30 EDA2R EDN1 EFCAB14 EFNA4 EFNB3 EIF1AX ENDOU ENGASE EPHA10 EPHA5 ESRP1 FABP3 FABP6 FANCL FATE1 FCAR FCGR1A FCRL3 FETUB FGF12 FGF17 FGF22 FGF3 FGF5 FGF8 FGFBP3 FGFR3 FLT1 FOXC2 FOXL2 FRS2 FUT3 GALNT10 GALNT13 GALNT3 GCNT1 GCNT2 GDF15 GDF9 GFAP GFRA3 GGPS1 GLT8D1 GNS GREM1 GTF2I GZMH H2AC25 H2AZ1 H2BC21 H2BC26 H3C1 HDGFL2 HGF HIKESHI HMGA1 ICAM3 ID2 IFNL2 IFNL3 IGDCC3 IGSF8 IL12RB1 IL13 IL15RA IL18R1 IL22RA1 IL33R IL4 IL7R ILF3 JAG1 KEL KIAA2013 KIR3DL2 KLF4 KLK11 KLK4 KLRC3 KLRF1 KRT1 KRT7 KYNU LAYN LGALS2 LIF LMNB1 LRP1 LRPAP1 LST1 LTA4H LYSMD3 MAGI2 MAMDC2 MATK MATN3 MED1 MFGE8 MFRP MGA MINAR1 MMP17 MPPED2 MRAP MSRB2 MTFR1 MUC16 NANOG NBL1 NDRG3 NDUFV2 NECTIN1 NECTIN2 NECTIN4 NEDD9 NETO1 NLGN1 NLGN2 NLGN3 NLGN4X NLRP4 NMB NMU NOP16 NPPA NR1D1 NR4A1 NTNG1 OBP2A OIT3 OSTN OXT P2RX6 PACSIN3 PALM PCDHAC2 PCDHGA10 PCDHGA12 PDIA4 PDILT PES1 PFDN1 PGF PIM1 PLA2G10 PLA2G2C PLA2G5 PLAT POLE2 POLE3 PRC1 PRDX4 PRKCSH PRKCZ PRLR PRNP PRSS2 PRSS22 PSMA2 PTHLH PTPN2 PUF60 RBFOX2 RBM39 RBP1 REG1B RELL1 RGS5 RIPK2 RMI1 RNF34 RNPEP ROBO3 ROR2 RSPO2 RSPO4 S100A14 SATB1 SAXO6 SCARB2 SDF2L1 SELENOM SERPINI2 SETMAR SHC4 SIGLEC11 SIGLEC15 SLIT1 SMIM13 SMOC1 SOCS7 SOD1 SORBS3 SORCS1 SOX2 SPP1 SPTLC2 SRSF7 ST6GAL1 STX2 SUDS3 SUFU SULT4A1 TAX1BP1 TCEA2 TCL1B TEAD4 TENM3 TFF3 TGFB1 TGFB3 THBS2 THPO TMED2 TMEFF1 TMPRSS11A TMPRSS15 TNFRSF10B TNFRSF10D TNFRSF14 TNFRSF4 TNFRSF6B TNFRSF8 TNFSF11 TNFSF15 TNS2 TPO TRA2B TREM1 TSNARE1 ULBP1 UTS2B WFDC2 XCL1 YEATS4 YIPF6 ZNF10 ZNF264 ZNF329 ZNF774 ZNF843

Column: 43856_2026_1795_MOESM3_ESM.xlsx-TableS11-Unnamed_1; 43856_2026_1795_MOESM3_ESM.xlsx-TableS15-Unnamed_1
Genes (1926): A1CF A2ML1 AAGAB ABCC6 ABHD12 ABHD14A ABHD14B ABL1 ABL2 ABRAXAS1 ABRAXAS2 ACAD8 ACADL ACAN ACAP2 ACBD7 ACHE ACLY ACP3 ACRV1 ACSF2 ACVR1B ACVR2A ACVR2B ACVRL1 ADAM10 ADAM12 ADAM15 ADAM17 ADAM29 ADAM30 ADAMDEC1 ADAMTS15 ADAMTS3 ADAMTS4 ADAMTS5 ADAMTS6 ADCYAP1 ADGRB3 ADGRG1 ADH7 ADI1 ADM ADPGK ADPRH ADRM1 ADSS2 AFAP1L1 AFP AGAP3 AGGF1 AGO1 AGR2 AIF1 AIF1L AIFM1 AIP AK5 ALDH3A1 ALDH3B1 ALDOA ALK ALKAL2 ALKBH3 ALOX15B ALPG AMMECR1L ANAPC10 ANAPC7 ANGPT4 ANGPTL4 ANGPTL8 ANK2 ANKRD1 ANKRD27 ANKRD46 ANKRD54 ANXA1 ANXA13 ANXA5 ANXA8 AP1G2 AP1S2 AP4M1 APBB1 APBB2 APCDD1 APLN AQP4 ARB2A ARF6 ARG1 ARHGAP1 ARHGDIA ARHGEF2 ARHGEF25 ARID3A ARL14 ARL5A ARL8B ARMC10 ARMC5 ARPC5 ARPP19 ARPP21 ARSA ARSB AS3MT ASAH1 ASF1A ASH1L ASH2L ASIC4 ASIP ASPH ASRGL1 ASTL ATAD1 ATG3 ATP2A3 ATP4B ATP5MF AURKA AURKB B3GALT1 B3GALT2 B3GALT6 B3GLCT B3GNT4 B3GNT6 B4GALNT1 B4GALT3 B4GALT5 BACH2 BAG2 BAG3 BAG4 BAG5 BAMBI BARD1 BATF BATF3 BCAP29 BCAR3 BCAT2 BCL10 BCL2 BCL2L10 BCL2L2 BDNF BDP1 BET1L BIRC2 BIRC3 BIRC5 BIRC7 BLK BLMH BLNK BLOC1S5 BMP10 BMP15 BMP2 BMP3 BMP4 BMP7 BMPR1B BMPR2 BMX BNIP3 BPIFA1 BPTF BRAT1 BRD1 BRD2 BRD4 BRDT BRPF1 BRSK2 BSG BTC BTN2A1 BTN3A1 BTNL3 BTNL8 BTNL9 BUB1 C10orf105 C14orf180 C16orf54 C17orf78 C18orf32 C19orf18 C1QL1 C1QL4 C1QTNF9 C1orf115 C1orf185 C1orf210 C1orf226 C20orf173 C22orf15 C2orf66 C3orf18 C4BPB C5orf63 C6orf89 CA12 CA2 CA4 CA7 CA8 CABLES2 CACNA2D3 CADM3 CALB2 CALCOCO2 CALN1 CALR CALY CAMK2A CAMK4 CAMKK1 CANX CAPG CAPN2 CAPNS1 CAPSL CARD19 CARD9 CARTPT CASP2 CASP8 CASQ2 CASS4 CAV2 CAV3 CBFB CBX7 CCDC167 CCDC51 CCDC80 CCDC90B CCL13 CCL19 CCL2 CCL20 CCL25 CCL26 CCL27 CCL3 CCL3L1 CCL4L1 CCL5 CCL7 CCN1 CCN4 CCNA1 CCNA2 CCNB1 CCNB1IP1 CCNH CCPG1 CD164L2 CD1D CD200 CD200R1 CD200R1L CD207 CD226 CD244 CD247 CD274 CD300E CD300LF CD37 CD3E CD3G CD4 CD40LG CD44 CD47 CD5 CD58 CD63 CD70 CD74 CD9 CD99L2 CDC25B CDC42BPB CDH15 CDH2 CDHR1 CDHR5 CDK16 CDK2AP1 CDK2AP2 CDKN1A CDKN2B CDY1 CEACAM19 CEACAM21 CEACAM3 CEACAM7 CEBPA CEBPG CELA3B CELF2 CENPW CER1 CERS5 CERT1 CETN3 CFAP45 CFC1 CFH CFHR3 CGA CHCHD10 CHD7 CHEK1 CHEK2 CHI3L2 CHIA CHMP3 CHP1 CHST1 CHST14 CHST2 CHST3 CHST4 CHST6 CILP CIRBP CISD1 CISD2 CKB CKMT2 CLC CLCA1 CLCNKB CLEC11A CLEC2B CLEC2D CLEC2L CLEC4D CLEC6A CLEC7A CLIC5 CLMP CLN5 CLPP CLPS CLPSL2 CLSTN3 CLTA CLTC CMA1 CNGA2 CNOT1 CNTF CNTN5 CNTNAP2 COA3 COG8 COL1A1 COL23A1 COL25A1 COL6A2 COL6A5 COL9A1 COLEC10 COLGALT1 COLGALT2 COMMD7 COX5A COX7A1 CPD CPE CPLX2 CPN1 CPQ CPT1B CPVL CPZ CRABP1 CRCP CREB3L1 CREB3L4 CRH CRIM1 CRIP2 CRIPT CRISP3 CRMP1 CROT CRYAA CRYBB2 CRYGD CRYGS CSAG1 CSDC2 CSDE1 CSF1 CSF2RB CSF3R CSMD2 CSN2 CSNK1D CSNK1G2 CSNK2A1 CSNK2A2 CSPG4 CT55 CTCF CTNNA2 CTSE CTSG CUL1 CUL4B CUTC CUZD1 CXCL1 CXCL14 CXCL16 CXCL5 CXCL8 CXCL9 CYB5R1 CYB5R3 CYGB CYP3A4 CYRIB CYTH2 CYTIP DAG1 DAPK1 DAPK2 DCAF5 DCBLD1 DCLK1 DCLK3 DCN DCP1B DCTN6 DCTPP1 DCUN1D2 DCUN1D3 DDIT4 DDR1 DDT DDX23 DDX25 DEF6 DEFA1 DEFB103A DEFB104A DEFB106A DEFB107A DEFB108B DEFB110 DEFB115 DEFB116 DEFB118 DEFB119 DEFB125 DEFB128 DEFB129 DGCR2 DGCR6 DGKB DHFR DHX38 DHX58 DHX8 DIDO1 DIRAS1 DIXDC1 DKK2 DLG3 DLK1 DMBT1 DMKN DNAI1 DNAJB14 DNAJB2 DNAJB6 DNAJC11 DNAJC15 DNAJC19 DNAJC27 DNAJC30 DNAJC4 DNER DNMT3L DNPH1 DOC2B DOCK9 DOK1 DPEP1 DPP10 DPP4 DPP7 DPY30 DPYSL3 DRAXIN DSC1 DSC3 DSCAM DSG3 DUSP16 DUSP23 DUSP26 DUSP4 DUT DYNLRB2 DYNLT1 DYNLT3 DYRK3 ECEL1 ECM1 EDA EDA2R EDAR EDC4 EDDM3B EDF1 EDN1 EDN3 EFCAB14 EFNA3 EFNA4 EFNB2 EFNB3 EHBP1 EHD4 EID3 EIF1AD EIF1AX EIF4A3 EIF4E2 EIF4EBP1 EIF4EBP2 ELAPOR1 ELAPOR2 ELAVL1 ELF5 ELK3 ELL ELL2 EMC1 EMC8 EMID1 ENDOU ENGASE ENOX2 ENPP6 ENTPD2 ENTPD3 ENTREP1 EPDR1 EPHA10 EPHA2 EPHA7 EPO EPOR EPS15L1 ERBB2 ERCC4 EREG ERH ERLEC1 ERLIN1 ERO1A ESRP1 ESRRA ESS2 ETNK1 ETS2 ETV5 EVA1B EVA1C EVPL EWSR1 EXOSC1 EXTL2 EZR F2 F3 FAAH2 FABP5 FABP6 FAIM FAM107A FAM162A FAM162B FAM174A FAM209B FAM234B FAM24B FANCF FANCL FASLG FATE1 FAXDC2 FBL FBXL4 FCAR FCGR1A FCRL3 FCRL5 FCRL6 FCRLB FDCSP FDX2 FEN1 FETUB FGF10 FGF12 FGF17 FGF20 FGF3 FGF5 FGF8 FGF9 FGFR3 FIBCD1 FIG4 FLII FLRT1 FLRT3 FLT1 FLT3LG FMR1 FNDC4 FOXC2 FOXL2 FOXO3 FREM2 FREY1 FRS2 FSHB FST FSTL4 FSTL5 FTL FURIN FUT2 FUT3 FXN FZD10 G3BP1 G3BP2 GABARAP GABARAPL1 GABBR1 GAD1 GADD45GIP1 GAGE2D GALNT10 GALNT11 GALNT3 GALP GATD3 GBP2 GC GCA GCH1 GCKR GCNT1 GCNT2 GCNT4 GDA GDF10 GDF3 GDF5 GDF7 GDF9 GDNF GET3 GFAP GFRA2 GFRA3 GFUS GGPS1 GH1 GHRH GHRL GIP GIPC1 GJA1 GJA8 GJD2 GLIPR1 GLRX GLRX2 GLRX5 GLT8D1 GLTP GMEB2 GNAI1 GNAS GNS GOLGA7 GOLM2 GOSR1 GPC1 GPC2 GPC5 GPHA2 GPR101 GPR107 GPR26 GPR68 GPX2 GPX7 GRAMD1C GRAP GRAP2 GRB7 GRID1 GRP GSKIP GSN GSS GSTA3 GSTM1 GSTM3 GSTP1 GTF2I GUCA1A GZMB GZMH GZMM H1-2 H2AC25 H2AZ1 H2BC21 H2BC26 H3C1 HABP4 HAPLN1 HAPLN4 HAVCR1 HAVCR2 HBD HBEGF HBQ1 HCK HDAC8 HDGF HDGFL1 HDGFL2 HDGFL3 HDHD3 HDLBP HECW1 HEPACAM HEPHL1 HERC1 HERC4 HEXIM2 HIF1AN HIKESHI HINT2 HIPK3 HK1 HK2 HK3 HLA-DQA2 HMG20A HMG20B HMGA1 HMGA2 HMGB1 HMGB2 HMGB3 HMGCR HMGN1 HNRNPA2B1 HNRNPAB HNRNPC HNRNPDL HNRNPR HOPX HPCAL1 HRK HS3ST1 HS3ST3A1 HS3ST3B1 HS3ST4 HSD17B1 HSD17B11 HSD17B14 HSD17B7 HSF1 HSPA1A HSPA1B HSPA6 HSPA8 HSPH1 HTATIP2 HTR2A HTR7 IARS1 ICAM3 ICAM5 ICOSLG ID2 IER3 IFI16 IFIT2 IFNA10 IFNA14 IFNA16 IFNA4 IFNA6 IFNA7 IFNG IFNGR1 IFNGR2 IFNL2 IFNW1 IGDCC3 IGFBPL1 IGSF8 IGSF9B IHH IK IL10RA IL10RB IL11 IL12RB1 IL13 IL13RA1 IL15RA IL17A IL17B IL17D IL17F IL17RD IL18 IL1B IL1RAPL2 IL20 IL20RA IL21 IL21R IL22RA1 IL22RA2 IL23R IL24 IL25 IL3 IL31 IL31RA IL36B IL38 IL4 IL4R IL5 IL6 IL7R IL9 ILF2 ILF3 INA INHBB INPP5E INSL5 INSL6 INTS3 IQCF3 IRF2 IRF4 IRF9 ISCU ISL1 ISM1 ITGA5 ITGAL ITGB2 ITGB5 ITGB6 ITGB7 ITM2C ITPKA ITPKC ITPRIPL1 ITSN1 JAG1 JAG2 JAKMIP3 JARID2 JCHAIN JPH1 JPH3 JPH4 JUND KAT2B KCNAB2 KCNE5 KCNF1 KCNIP1 KCNN1 KCTD5 KEAP1 KEL KIAA0319L KIAA1549L KIAA2013 KIF16B KIF1C KIF22 KIN KIR2DL1 KIR2DL2 KIR2DL4 KIR2DS4 KIR3DL2 KIR3DL3 KIR3DS1 KLF4 KLHL12 KLHL13 KLHL7 KLK11 KLK15 KLK4 KLK5 KLK8 KLK9 KLKB1 KLRC1 KLRC4 KLRF1 KLRK1 KMT2C KPNA4 KRT1 KRT16 KRT17 KRT19 KRT5 KRT7 KRT72 KRTDAP KYAT1 KYNU LAD1 LAIR1 LAIR2 LAMP1 LAMTOR2 LAT2 LAYN LCK LCMT1 LCORL LCP1 LCTL LDHB LDHC LDLR LDOC1 LEMD1 LETMD1 LGALS13 LGALS2 LGALS7 LGALS8 LGALS9 LGR5 LHB LHCGR LIF LILRB3 LILRB5 LIMA1 LIN7A LIN7B LIPK LMNB1 LMOD1 LNX1 LPCAT2 LRIT3 LRP1 LRP12 LRP2 LRP4 LRP8 LRPAP1 LRRC24 LRRC3B LRRC4B LRRC4C LRRC74A LRRN1 LRRTM1 LRRTM3 LRRTM4 LRTM1 LSM1 LST1 LTA LTAP1 LY6G6C LY6G6D LYPD1 LYPLAL1 LYSMD3 LYSMD4 LZIC MAD1L1 MADCAM1 MAFG MAGEA8 MAGI2 MAMDC2 MAN1B1 MAP2K1 MAP2K3 MAP2K6 MAP3K3 MAP4K3 MAPK12 MAPK13 MAPK8 MAPKAPK5 MAPT MASP1 MATK MAX MAZ MBD4 MBTPS1 MCEMP1 MCL1 MCM6 MDM2 MECP2 MED1 MEF2C MEGF10 MEMO1 MEOX2 METAP1 METTL1 METTL24 MFAP1 MFAP2 MFAP3L MFAP5 MFN1 MFRP MGA MGAT4C MICALL2 MICU3 MIF MILR1 MINAR1 MMEL1 MMGT1 MMP16 MMP17 MMP19 MMP20 MMP3 MMRN2 MNX1 MOB1A MOG MORF4L1 MPDZ MPG MPPED2 MPZL1 MRAP MRAS MRC1 MRE11 MREG MRPL2 MRPL32 MRPL34 MRPL52 MSH2 MSN MSRA MSRB2 MSRB3 MST1R MSTN MTFR1 MTMR6 MTPAP MTRF1L MTX2 MUC1 MUC16 MUTYH MXI1 MXRA7 MYB MYC MYCT1 MYDGF MYG1 MYL5 MYNN MYO6 MYSM1 MYZAP NAB2 NADK NAGS NANOG NANP NAPB NAT14 NBL1 NBR1 NCALD NCF1 NCF2 NCK1 NCOA2 NCR2 NCR3 NCR3LG1 NDE1 NDNF NDRG1 NDRG4 NDUFA5 NDUFAF8 NDUFB11 NDUFB8 NECTIN1 NECTIN2 NECTIN3 NEDD9 NEFH NEFL NET1 NETO1 NEURL4 NFATC4 NFE2L1 NFKBIA NFKBIB NFKBID NFU1 NGRN NHEJ1 NIP7 NISCH NLGN1 NLGN2 NLGN3 NLGN4X NLRP4 NMB NMRAL1 NMU NODAL NOP16 NOTCH2 NPIPB3 NPL NPM1 NPPA NPPB NR1D1 NR1D2 NR1H4 NR4A1 NR5A2 NRBP1 NRG1 NRG2 NRG4 NRIP3 NRXN2 NT5C2 NT5C3A NT5M NTF4 NTMT1 NTNG1 NTRK1 NUCLEOLIN NUDCD3 NUDT1 NUDT16L1 NUDT3 NUP210L NUP98 NXF1 NXPH1 NXPH3 NXT1 NXT2 OAS1 OBP2A OGN OIT3 OLFM3 OLFML1 OOSP2 OPALIN OPRPN OPTC ORC6 OSBPL11 OSBPL9 OSCAR OSMR OSTF1 OSTN OTOR OTUB2 OXT P2RX6 P3H1 P4HA1 PABPC3 PABPC4 PABPN1 PACSIN3 PAEP PAIP1 PAK5 PALM PAPLN PAPPA2 PAPSS1 PARP11 PATE1 PATE4 PAX4 PBK PBRM1 PCDH8 PCDHAC1 PCDHAC2 PCDHB1 PCDHB7 PCDHGA12 PCDHGA2 PCDHGB1 PCDHGC5 PCMT1 PCNA PCSK1 PCSK2 PCSK7 PDCD1 PDCD4 PDCL2 PDE1A PDE3A PDE4D PDGFB PDGFD PDGFRA PDHX PDIA4 PDILT PDLIM4 PDRG1 PDXK PDZD11 PDZD7 PDZK1 PEA15 PECAM1 PECR PELI2 PELO PES1 PEX26 PEX5 PF4 PFDN1 PFDN2 PFDN5 PFN2 PGF PGK2 PGLYRP2 PGM1 PGM2 PGP PGR PGRMC2 PHEX PHF3 PI15 PIAS4 PIEZO1 PIK3R1 PILRA PIM1 PITPNB PIWIL1 PKD2 PKDCC PLA1A PLA2G10 PLA2G2C PLA2G2D PLA2G2E PLA2G5 PLAAT2 PLAAT3 PLAT PLAU PLAUR PLBD2 PLCG2 PLD5 PLEKHA1 PLG PLK1 PLSCR3 PLVAP PLXNB3 PMEPA1 PMM1 PMS2 PNMT PNOC PNPLA2 PNPO PODXL2 POGLUT2 POLD4 POLE2 POLE3 POLI POLM POLR2J POLR3F POMC POMGNT1 PON1 POR POTEG POTEM POU2F1 PPBP PPCDC PPIB PPM1A PPM1D PPP3R1 PPP4R3A PPT1 PQBP1 PRC1 PRDM4 PRDX4 PRDX5 PREP PRKCQ PRKCZ PRLH PRLR PRNP PROC PRPF6 PRR27 PRRG1 PSIP1 PSMA1 PSMA2 PSMA3 PSMA4 PSMA6 PSMB2 PSMB4 PSMB5 PSMB6 PSMD10 PSMD5 PSMD7 PSME3 PSPN PSTPIP1 PTCHD3 PTGS2 PTH1R PTH2 PTHLH PTK2B PTK7 PTP4A3 PTPN13 PTPN2 PTPN9 PTPRH PTRH2 PTS PTX3 PUF60 PUS1 PVR PVRIG PXDNL PYCR2 PYDC1 PYY QKI QPRT QRFP RAB27A RAB2B RAB39B RAB3B RABEPK RABIF RAC3 RAD1 RAF1 RAG1 RAMP1 RAMP3 RANBP3 RAP1GDS1 RB1 RBBP4 RBBP5 RBBP6 RBFOX2 RBKS RBL1 RBM17 RBM19 RBM23 RBM24 RBM3 RBM39 RBP1 RCN3 RELB RELL1 RELL2 RELT REPIN1 RERG RETREG1 RFNG RFXAP RGS1 RGS18 RGS4 RGS5 RHOB RIC3 RIPK2 RIPPLY1 RLBP1 RLN2 RLN3 RMDN3 RMI1 RNASE10 RNASE13 RNASE2 RNASEH1 RND1 RND3 RNF128 RNF13 RNF146 RNF148 RNF149 RNF150 RNF215 RNF34 RNF41 RNF43 RNF8 RNGTT RNPC3 ROBO3 ROBO4 RPLP2 RPRD1A RPRD1B RPS3 RPS6KA1 RPS6KB1 RRAGC RRAS2 RRM2B RS1 RSPO1 RSPO2 RSPO4 RSRP1 RUFY1 RUNX3 RUVBL1 RXFP1 S100A10 S100A11 S100A12 S100A14 S100A7 S100P S100Z SAA4 SAP18 SARS2 SAT1 SATB1 SATB2 SAXO6 SAYSD1 SCAMP5 SCAND1 SCARA3 SCARB2 SCARF2 SCN4B SCT SDF2 SDF2L1 SEC61B SEC61G SELENOH SELENOS SEMA3A SEMA3B SEMA3C SEMA4B SEMA4F SEMA6B SENP7 SEPHS1 SEPSECS SEPTIN11 SEPTIN3 SERF1A SERF2 SERPINA12 SERPINB1 SERPINB4 SERPINB5 SERPINB8 SERPINC1 SERPIND1 SERPINI2 SETD2 SETMAR SF1 SFN SGF29 SGK3 SH2D1A SH2D1B SHANK3 SHC2 SHC4 SIGIRR SIGLEC11 SIGLEC12 SIGLEC15 SIGLEC6 SIGLEC8 SIRPB2 SIRPG SKP1 SLC14A1 SLC14A2 SLC16A3 SLC25A18 SLC26A5 SLC3A2 SLC4A8 SLCO5A1 SLIT1 SLITRK4 SLTM SMARCC1 SMCO2 SMIM13 SMIM24 SMR3A SMS SMURF1 SMYD2 SNAI2 SNAP29 SNAPIN SNPH SNRPD2 SNRPD3 SNRPF SNRPG SNU13 SNX1 SNX17 SOCS7 SOD1 SORBS3 SORCS1 SORCS3 SORT1 SOS1 SOST SOSTDC1 SOX2 SPACA1 SPACA3 SPACA5 SPAG11A SPART SPAST SPATA31D4 SPEF1 SPINK1 SPINK4 SPINK8 SPINT3 SPR SPRED1 SPRN SPSB1 SPTAN1 SPTLC2 SQSTM1 SRA1 SRL SRSF6 SRSF7 SSB SSR1 SSRP1 SST SSU72 ST3GAL2 ST3GAL5 ST6GAL1 ST6GALNAC1 ST6GALNAC3 ST8SIA2 ST8SIA6 STAB1 STAMBP STAMBPL1 STAP1 STAU1 STAU2 STC2 STK16 STK17B STMN1 STMN3 STMP1 STOM STUB1 STX12 STX1B STX3 STX8 STXBP6 SUB1 SUDS3 SUFU SULT1C2 SULT1E1 SULT4A1 SUMF2 SUN3 SUSD1 SUSD3 SV2A SWAP70 SYN3 SYT17 SYT7 SYT9 SYTL1 SYTL4 TAC1 TAC4 TACSTD2 TAF15 TAFA1 TAFA2 TAFA3 TAFA4 TAFA5 TALDO1 TARBP2 TARDBP TAX1BP1 TAX1BP3 TBP TBX22 TBX5 TCEA2 TCEAL3 TCEAL8 TCF4 TCL1B TCP11 TDP1 TEAD3 TEAD4 TENM3 TENM4 TEPSIN TERF1 TES TESC TF TFF1 TFR2 TGFB1 TGFB2 TGFB3 TGFBR2 TGM1 THBS2 THOC1 THPO THRA THSD7A THYN1 TIAL1 TIAM1 TICAM2 TIGAR TIMM21 TIMM8A TK1 TLE5 TLN2 TLR1 TLR2 TLR3 TMCC3 TMCO5A TMED2 TMED4 TMEFF1 TMEM106B TMEM119 TMEM154 TMEM167A TMEM167B TMEM190 TMEM230 TMEM237 TMEM25 TMEM52 TMEM52B TMEM59L TMOD2 TMPO TMPRSS11A TMPRSS11D TMPRSS15 TMPRSS5 TMUB2 TNF TNFRSF10A TNFRSF10B TNFRSF10D TNFRSF13B TNFRSF14 TNFRSF18 TNFRSF19 TNFRSF4 TNFRSF6B TNFRSF8 TNFRSF9 TNFSF10 TNFSF11 TNFSF13B TNFSF14 TNFSF15 TNFSF18 TNFSF4 TNFSF8 TNFSF9 TNKS TNMD TNS2 TNS4 TOR4A TOX3 TP63 TPM1 TPO TPSG1 TRA2B TRABD TRAF4 TRAPPC4 TRAT1 TRDMT1 TREM1 TREX2 TRIAP1 TRIB2 TRIM3 TSLP TSNARE1 TSR3 TSSK2 TTC17 TTC9B TXNDC12 TYMS TYRO3 UBA2 UBD UBE2A UBE2C UBE2E1 UBE2L3 UBE2M UBQLN4 UBTD2 UBXN2B UCK2 UGT1A6 ULBP1 ULBP2 ULBP3 ULK3 UMODL1 UNC13A UNC5A UPP1 USB1 USH1C USO1 USP21 USP25 USP28 UTS2B UTS2R UXS1 VAMP1 VAMP2 VAMP3 VAMP4 VAMP8 VAPB VAT1 VCL VDR VEGFB VEGFC VHL VIM VPS26A VRK1 VSIG1 VSIR VSTM2L VSTM4 VTI1A VWC2L WBP1L WBP2 WDR5 WFDC10B WFDC13 WFDC3 WFDC8 WFIKKN1 WNT11 WNT7A WRNIP1 WSCD2 WWC1 XCL1 XPNPEP1 XRCC1 XRCC4 XRCC6 YBX1 YEATS4 YIPF6 YME1L1 YTHDC1 YWHAG YWHAH YWHAQ YY1 ZAP70 ZBTB33 ZFAND5 ZHX1 ZNF10 ZNF134 ZNF175 ZNF18 ZNF180 ZNF23 ZNF264 ZNF275 ZNF329 ZNF334 ZNF410 ZNF415 ZNF526 ZNF560 ZNF566 ZNF75D ZNF774 ZNF843 ZNRF3 ZPBP ZPLD1 ZWINT

Column: 43856_2026_1795_MOESM3_ESM.xlsx-TableS12-Unnamed_1; 43856_2026_1795_MOESM3_ESM.xlsx-TableS16-Unnamed_1
Genes (1393): AAGAB ABCC6 ABHD12 ABHD14A ABHD14B ABL1 ABL2 ABRAXAS1 ABRAXAS2 ACAD8 ACADL ACAP2 ACBD7 ACHE ACRV1 ACSF2 ACVR2B ADAM10 ADAM12 ADAM17 ADAM29 ADAM30 ADAMDEC1 ADAMTS15 ADAMTS3 ADAMTS4 ADAMTS5 ADAMTS6 ADCYAP1 ADM ADPGK ADPRH ADRM1 ADSS2 AFAP1L1 AGAP3 AGR2 AHSG ALDH3B1 ALK ALKAL2 ALKBH3 ALOX15B ALPG ALPI AMMECR1L ANAPC10 ANAPC7 ANGPT4 ANGPTL8 ANK2 ANKRD1 ANKRD27 ANKRD46 ANXA3 ANXA5 ANXA8 AP1G2 AP1S2 AP4M1 APBB2 APBB3 APCDD1 APLN AQP4 ARB2A ARF6 ARHGDIA ARHGEF2 ARHGEF25 ARL2 ARL2BP ARL5A ARMC10 ARMC5 ARPP19 ARPP21 ARSA ARSB ART4 AS3MT ASF1A ASH2L ASIC4 ASPH ASRGL1 ASTL ATAD1 ATG3 ATG5 ATP2A3 B3GALT1 B3GALT2 B3GAT3 B3GLCT B3GNT6 B4GALNT1 B4GALT3 B4GALT5 BACH2 BAG3 BAG4 BAG5 BARD1 BATF BATF3 BCAR3 BCAT2 BCL10 BCL2 BDNF BDP1 BECN1 BET1L BIRC5 BIRC7 BLMH BMP10 BMP2 BMP4 BMPR2 BMX BOC BPIFA1 BPTF BRD1 BRD2 BRD4 BRDT BRPF1 BRSK2 BSG BTC BTN2A1 BTN3A1 BTNL3 BTNL8 C10orf105 C16orf54 C17orf78 C18orf32 C19orf18 C1QL4 C1QTNF9 C1orf115 C22orf15 C2orf66 C6orf89 CA12 CA2 CA8 CABLES2 CALB1 CALB2 CALCOCO2 CALN1 CALR CAMK4 CANX CAPG CAPN2 CAPNS1 CAPSL CARD19 CARTPT CASP2 CASS4 CAV2 CAV3 CBFB CBS CBX7 CCDC51 CCDC90B CCL13 CCL19 CCL2 CCL20 CCL26 CCL27 CCL3L1 CCL5 CCL7 CCN1 CCN6 CCNA1 CCNA2 CCNB1 CCNB1IP1 CCNH CCPG1 CD1D CD200R1 CD207 CD226 CD244 CD247 CD300C CD300LF CD37 CD3G CD4 CD44 CD47 CD58 CD70 CD9 CDC42BPB CDHR1 CDHR5 CDK16 CDK2AP1 CDK2AP2 CDKN1A CEACAM19 CEACAM21 CEACAM3 CEBPA CEBPG CELF2 CER1 CERS5 CERT1 CETN3 CFAP45 CFHR3 CGA CHEK1 CHEK2 CHI3L2 CHP1 CHST1 CHST14 CHST2 CHST3 CHST4 CHST6 CILP CISD2 CKB CKMT2 CLCA1 CLCNKB CLEC2B CLEC2D CLEC2L CLEC4D CLEC6A CLEC7A CLMP CLPP CLPSL2 CLSTN3 CLTA CLTC CMA1 CNGA2 CNOT1 CNOT9 CNTF CNTN5 COA3 COG8 COL23A1 COL6A5 COL9A1 COLEC10 COLGALT1 COLGALT2 COMMD7 COX5A COX7A1 CPA2 CPD CPE CPN1 CPQ CPT1B CPVL CPZ CREB3L2 CRH CRIM1 CRIP2 CRIPT CRISP3 CRNN CROT CRYAA CRYBB2 CRYGD CSDE1 CSF2RB CSMD2 CSNK1G2 CSNK2A1 CSNK2A2 CSPG4 CTCF CTNNA2 CTSG CUBN CUL1 CUL4B CUL9 CUTC CXADR CXCL1 CXCL14 CXCL16 CXCL5 CXCL8 CXCL9 CYB5R1 CYGB CYRIB CYTH2 CYTIP DAG1 DAPK2 DCAF5 DCBLD1 DCN DCP1B DCUN1D2 DCUN1D3 DDIT4 DDX23 DDX25 DEFB103A DEFB107A DEFB108B DEFB110 DEFB116 DEFB118 DEFB119 DEFB125 DEFB129 DGCR2 DGCR6 DGKB DHX8 DIDO1 DIRAS1 DIRAS3 DIXDC1 DKK2 DLG3 DLK1 DNAJB14 DNAJC11 DNAJC15 DNAJC19 DNAJC27 DNAJC30 DNAJC4 DOCK9 DPEP1 DPP10 DPY30 DPYSL3 DRAXIN DSC3 DSCAM DUSP23 DUSP26 DUSP4 DYNLT3 DYRK3 ECEL1 ECM1 EDA2R EDAR EDC4 EDDM3B EDF1 EDN1 EFCAB14 EFNB3 EHBP1 EHD4 EIF1AX EIF4A3 EIF4E2 EIF4EBP1 ELAPOR1 ELAPOR2 ELAVL1 ELF5 ELK1 EMC1 EMC8 EMID1 ENGASE ENPP6 ENTPD3 ENTREP1 EPHA10 EPHA7 EPS15L1 ERBB2 ERH ERLEC1 ERLIN1 ESRP1 ESRRA ESS2 ETFA ETNK1 ETV5 EVPL EWSR1 EXOSC1 EXTL2 F2 FABP5 FABP6 FAM107A FAM162A FAM162B FAM174A FAM234B FAM24B FANCF FANCL FATE1 FBXL4 FCAR FCGR1A FCRL5 FCRL6 FDCSP FGF10 FGF12 FGF17 FGF20 FGF22 FGF3 FGF5 FGF8 FGFR3 FHL1 FKBP2 FLII FLRT1 FLRT3 FLT1 FNDC4 FOXC2 FREM2 FREY1 FRS2 FSHB FST FSTL5 FTL FUT3 FXN FZD10 G3BP2 GABARAP GABARAPL1 GAD1 GADD45GIP1 GALNT11 GALNT3 GALP GAN GC GCA GCH1 GCNT1 GCNT2 GCNT4 GDA GDF10 GDF3 GDF9 GDNF GET3 GFRA2 GFRA3 GFRAL GGPS1 GH1 GHRH GIMAP6 GJA1 GJA8 GLRX GLRX2 GLT8D1 GLTP GMEB2 GMNN GNAI1 GNAS GNS GOLGA7 GOSR1 GPC1 GPC4 GPHA2 GPI GPR107 GPR68 GPX2 GPX5 GPX7 GRAMD1C GRAP2 GRID1 GSN GSR GSTA3 GSTM1 GSTM3 GTF2I GZMB GZMH H2AC25 H2AZ1 H2BC21 H2BC26 H3C1 HABP4 HAPLN4 HAVCR2 HBEGF HCK HDAC8 HDGF HDGFL1 HDGFL2 HDGFL3 HDHD3 HDLBP HECW1 HERC1 HEXIM2 HIKESHI HIPK3 HK2 HK3 HMG20A HMG20B HMGA1 HMGB2 HMGB3 HMGCR HNRNPAB HNRNPC HNRNPR HOPX HPCAL1 HS3ST1 HS3ST4 HSD17B1 HSD17B11 HSD17B14 HSD17B7 HSF1 HSPA1A HSPA1B HSPA8 HSPH1 HTATIP2 HTR2A HTR7 IARS1 ICAM3 ICOSLG ID2 IER3 IFIT2 IFNA10 IFNA14 IFNA4 IFNA6 IFNA7 IFNG IFNGR2 IFNL2 IFNW1 IGDCC3 IGSF9B IL10 IL10RA IL10RB IL12RB1 IL13 IL15RA IL17A IL17D IL17F IL17RD IL18 IL18BP IL1A IL1RAPL2 IL20RA IL21 IL21R IL22RA1 IL24 IL3 IL31 IL31RA IL33R IL36B IL38 IL4 IL6 IL7 IL7R ILF3 INA INHBB INSL5 INSL6 INTS3 IRAK4 IRF2 IRF4 IRF9 ISCU ISM1 ITGAL ITGB2 ITGB5 ITGB6 ITGB7 ITM2C ITPKA ITPKC ITPRIPL1 ITSN1 JAG1 JAG2 JARID2 JPH3 JPH4 KAT2B KCNAB2 KCNE5 KCNF1 KCNN1 KCTD5 KEAP1 KEL KIAA0319L KIAA1549L KIAA2013 KIF1C KIF22 KIR2DS4 KIR3DL2 KIR3DS1 KLF4 KLHL12 KLHL7 KLK4 KLK5 KLKB1 KLRC1 KLRF1 KLRK1 KMT2C KPNA4 KRT17 KRT19 KRT7 KRT72 KRTDAP KYNU LAIR1 LAIR2 LAMP1 LAMTOR2 LAYN LCK LCN8 LCORL LCTL LDHC LEMD1 LETMD1 LGALS13 LGALS2 LGALS9 LGR4 LHCGR LIF LILRB3 LILRB5 LIN7A LIPK LMNB1 LMOD1 LNX1 LRCH4 LRP1 LRP8 LRPAP1 LRRC4B LRRC4C LRRC74A LRRN1 LRRTM1 LRRTM4 LRTM1 LST1 LTA LTAP1 LY6G6D LYPD1 LYPLAL1 LYSMD3 MACO1 MAD1L1 MAD2L1 MAFG MAGI2 MAMDC2 MAP2K1 MAP3K3 MAP4K3 MAPK12 MAPK13 MAPK14 MAPK8 MAPT MASP1 MATK MAZ MBD4 MBTPS1 MCL1 MDM2 MED1 MEF2C MEGF10 MEMO1 MEOX2 METTL1 MFAP1 MFRP MGA MICA MICALL2 MICU3 MID2 MIF MILR1 MINAR1 MIOX MMP16 MMP17 MMP3 MNX1 MOG MPG MPPED2 MPZL1 MRAP MRAS MRC1 MRPL2 MRPL32 MRPL34 MRPL52 MRRF MSH2 MSN MSRA MSRB2 MSRB3 MST1R MTFR1 MTMR6 MTRF1L MTX2 MVK MYC MYCT1 MYDGF MYG1 MYL5 MYNN MYZAP NAB2 NANOG NANP NAPB NATD1 NBR1 NCK1 NCOA2 NCR2 NCR3LG1 NDE1 NDNF NDRG1 NDUFA5 NDUFAF8 NDUFB11 NDUFB8 NECTIN1 NECTIN3 NECTIN4 NEDD9 NET1 NETO1 NEU1 NEURL4 NFATC4 NFE2L1 NFKBID NFU1 NISCH NLGN1 NLGN2 NLGN3 NLGN4X NLRP4 NMB NMRAL1 NMU NODAL NOP16 NPIPB3 NPL NPM1 NPPA NR1D1 NR1D2 NR1H4 NR5A2 NRG1 NRG4 NRIP3 NRSN1 NRXN2 NT5M NTF4 NTMT1 NUDCD3 NUDT1 NUDT16L1 NUP210L NUP98 NXF1 NXPH1 NXPH3 NXT1 NXT2 OBP2A OIT3 OLFML1 OPALIN OPRPN OPTC ORC6 OSBPL11 OSBPL9 OSCAR OSMR OSTF1 OSTN OTUB2 P2RX6 P3H1 P4HA1 PABPC3 PABPC4 PABPN1 PAEP PAIP1 PAK5 PALM PAPLN PAPPA2 PAPSS1 PATE1 PATE4 PAX4 PBK PBRM1 PCDH8 PCDHAC1 PCDHB1 PCDHGA2 PCDHGB1 PCDHGC5 PCMT1 PCSK1 PCSK2 PCSK7 PDCD1 PDCL2 PDE1A PDE3A PDE4D PDE9A PDGFRA PDHX PDIA4 PDILT PDRG1 PDZD11 PDZD7 PDZK1 PECAM1 PECR PELI2 PEX5 PF4 PFDN1 PFDN2 PFDN5 PFN2 PGF PGLYRP2 PGM1 PGP PGR PGRMC2 PIAS3 PIAS4 PIEZO1 PIK3R1 PILRA PIM1 PIWIL1 PKD2 PKDCC PLA1A PLA2G10 PLA2G2C PLA2G5 PLA2R1 PLAT PLAUR PLBD2 PLCG1 PLD5 PLEKHA1 PLG PLK1 PLVAP PLXNB3 PMEPA1 PMS2 PNMT PNPLA2 POLD4 POLE2 POLE3 POLH POLI POLR2J POLR3F POMC PON1 POR POTEG POTEM PPBP PPCDC PPT1 PQBP1 PRC1 PRDX4 PRDX5 PRKCZ PRLH PRLR PRNP PROC PRR27 PRRG1 PSMA1 PSMA2 PSMA3 PSMB2 PSMB4 PSMB5 PSMB6 PSMD10 PSMD7 PSME3 PSPN PTGS2 PTH PTH1R PTH2 PTHLH PTK2 PTK2B PTP4A1 PTP4A3 PTPN2 PTPN9 PTRH2 PTS PTTG1 PTX3 PUF60 PVRIG PXDNL PYCR1 PYDC1 QPRT QRFP RAB27A RAB2B RAB39B RABIF RAC3 RAD1 RAF1 RAG1 RAMP3 RANBP3 RAP1GDS1 RB1 RBBP4 RBBP5 RBFOX2 RBL1 RBM17 RBM19 RBM23 RBM24 RBM39 RBP1 RELL1 RELL2 RELT REPIN1 RERG RFNG RFXAP RGS1 RGS5 RHOB RIC3 RIPK2 RLN3 RMDN3 RMI1 RNASE10 RNASE2 RNASEH1 RND1 RND3 RNF128 RNF34 RNF41 RNGTT RNPC3 RNPEP ROBO3 ROBO4 RPA2 RPLP2 RPRD1A RPRD1B RPS3 RPS6KA1 RPS6KB1 RRAGC RRAS RRAS2 RS1 RSPO1 RSPO2 RSPO4 RSRP1 RTF1 RTN4IP1 RUFY1 RXFP1 S100A14 S100A2 S100Z SAP18 SARS2 SAT1 SATB1 SAYSD1 SCAMP5 SCARB2 SCARF2 SCIMP SCT SDF2 SDF2L1 SEC61B SELENOH SEMA3B SEMA3C SEMA4B SEMA4F SEMA6B SENP7 SEPHS1 SEPSECS SEPTIN3 SERF1A SERPINA12 SERPINA6 SERPINB1 SERPINB5 SERPINB8 SERPINC1 SERPIND1 SERPINI2 SETD2 SETMAR SFN SGF29 SGK3 SH2D1A SH2D1B SHANK1 SHC4 SIGIRR SIGLEC11 SIGLEC15 SIGLEC6 SIRPA SIRPB2 SKP1 SLC14A1 SLC14A2 SLC16A3 SLC25A18 SLC3A2 SLC4A8 SLC6A14 SLITRK4 SMARCC1 SMCO2 SMIM13 SMIM24 SMR3A SMS SMURF1 SNAI2 SNAP29 SNAPIN SNPH SNRPD2 SNRPD3 SNRPF SNRPG SOCS7 SOD1 SORBS3 SORCS1 SORCS3 SORT1 SOS1 SOX2 SPACA1 SPACA5 SPAG11A SPART SPAST SPATA31D4 SPATA9 SPEF1 SPG21 SPINK1 SPINK4 SPINT3 SPOP SPRED1 SPTAN1 SPTLC2 SRA1 SRL SRSF6 SRSF7 SSB SSR1 SSRP1 SST ST3GAL2 ST6GAL1 ST6GALNAC1 ST6GALNAC3 ST8SIA6 STAB1 STAP1 STAU1 STAU2 STC2 STK16 STK17B STMN3 STOM STX12 STX1B STX3 STX8 STXBP6 SUDS3 SUFU SULT4A1 SUMF2 SUSD1 SUSD3 SV2A SWAP70 SYT17 SYT7 SYT8 SYTL1 SYTL4 TAC1 TAC4 TACSTD2 TAF15 TAFA2 TAFA3 TAFA4 TALDO1 TARBP2 TARDBP TAX1BP3 TBX22 TCEAL3 TCEAL8 TCF4 TCL1B TCP11 TDP1 TENM3 TENM4 TEPSIN TERF1 TF TFR2 TGFB3 TGFBR2 THOC1 THPO THRA THTPA THYN1 TIAL1 TIAM1 TICAM2 TIGAR TIMM8A TK1 TLN2 TLR2 TLR3 TMCC3 TMCO5A TMED4 TMEM106B TMEM119 TMEM154 TMEM230 TMEM237 TMPO TMPRSS11A TMPRSS11D TMPRSS15 TMPRSS5 TMPRSS6 TMUB2 TNFRSF10A TNFRSF10B TNFRSF10D TNFRSF14 TNFRSF4 TNFRSF6B TNFRSF8 TNFRSF9 TNFSF10 TNFSF11 TNFSF18 TNFSF4 TNFSF8 TNKS TNMD TNS2 TOX3 TP63 TPM1 TPO TPSG1 TRA2B TRAF4 TRAT1 TRDMT1 TREM1 TREX2 TRIAP1 TRIB2 TRIM3 TRIO TSLP TSNARE1 TSSK2 TTC17 TTC9B TYMS TYRO3 UBD UBE2A UBTD2 UBXN2B UCK2 UGP2 UGT1A1 UGT1A8 ULBP1 ULBP3 ULK3 UNC13A UNC93B1 UPP1 USB1 USH1C USO1 USP25 USP28 UTS2B UTS2R UXS1 VAMP1 VAMP3 VAMP4 VAMP8 VAPB VCL VDR VEGFC VHL VIM VPS26A VRK1 VSIG1 VSIR VSTM2L VSTM4 VTI1A VWC2L WBP1L WDR5 WFDC10B WFDC8 WNT11 WRNIP1 WSCD2 WWC1 XRCC1 XRCC4 XRCC6 YBX1 YIPF6 YME1L1 YTHDC1 YWHAG YWHAH YY1 ZBTB33 ZFAND5 ZHX1 ZNF10 ZNF175 ZNF18 ZNF180 ZNF264 ZNF275 ZNF329 ZNF410 ZNF415 ZNF526 ZNF566 ZNF75D ZNF774 ZNF843 ZNRF3 ZPBP ZPLD1 ZWINT

Column: 43856_2026_1795_MOESM3_ESM.xlsx-TableS14-Unnamed_1
Genes (37): CFP CHAD COL11A2 CRLF1 CXCL8 EGFLAM EPO FETUB FGF23 H2AC25 H2BC21 H2BC26 H3C1 IL33R ITM2C KLK7 KLKB1 KRT7 MSMP MSRA MTFR1 OOSP2 PCDHAC2 PCDHGA10 PRSS2 PRSS22 PRSS3 RBFOX2 SERPINA5 SPINK1 SPP1 STC1 THBS2 TNC TNFRSF6B TREM1 WFDC2

Column: 43856_2026_1795_MOESM3_ESM.xlsx-TableS18-Table_S18_Coefficients_for_prediction_models_trained_in_COVID-19_SARI-PREP_cohort
Genes (37): ADH7 APOA5 BPNT2 CAPN2 CASP14 CCL21 CD248 CHAD CILP2 CLIC5 CLTA CNTN4 CR2 DEFB121 ECM1 FBLN1 GPNMB IL1RN IL6 KDR KLK14 KNG1 KRT7 LRPAP1 LTA4H MFGE8 MMP19 MRC1 NXPH2 RNASE3 S100A12 SELE SHBG TCN1 THBS4 TIMP2 VIM

Column: 43856_2026_1795_MOESM3_ESM.xlsx-TableS20-Unnamed_1
Genes (10): FETUB H3C1 IL33R KLKB1 PCDHGA10 PRSS22 RBFOX2 STC1 TNC TREM1
